Gene lists read by software from the paper's tables and supplementary files (Rummagene). Names were converted to human gene symbols, whatever the organism studied; row order is not kept.

Genes (5): CDKN2A, DMP1, EGR1, RUNX1, SMAD4
Column: v1.xml-Table_1-Genes

Paper: PMC5494974
